Paper: PMC12626421 (part 1 of 8)
Gene lists read by software from the paper's tables and supplementary files (Rummagene). Names were converted to human gene symbols, whatever the organism studied; row order is not kept.

Column: elife-107718-supp1.xlsx-Cl_0-symbol
Genes (1839): HSPE1 TIMCC UBE2V1 PAM CLPTM1 SF3B3 CORO1C MAP3K7 UBE2M RPL23 NUDC RPL26 ABCC1 VPS13B SPAG16 SNRPG RSPH4A BSDC1 POLA1 HDAC2 MNAT1 TMEM50B ZDHHC2 GHITM ALDH6A1 EIF4G3 ELAPOR2 YBX2 SSB CBFB E2F4 CTPS1 NUDCD1 ANK3 FAM221A RNF31 APP STK4 PLCB4 H2AC1 C11orf65 APEH COL11A2 EIF3D SLC38A11 TMEM115 CROCC ADARB2 LYPLA1 CFAP58 LOXHD1 PPP1CA DYRK1A NAA15 RPL21 ACAT1 HM13 COL24A1 RILPL1 HK2 GYG2 BPTF INO80 HINFP HTT CYC1 SET CEP131 PIM1 HTATIP2 MRC2 STIP1 RIIAD1 HSPA5 RAB11FIP3 TFIP11 RTRAF CDC5L GLIPR2 HSPA4L EIF3M CCT7 CTSV RPS8 GCC2 ARHGDIA ATP6V1B2 RPS23 PPFIBP1 DOCK1 ARL8B PIK3R1 SRGAP1 RPN1 CUX1 UBE4A AARS1 FAXDC2 SUGT1 SEPTIN4 ENKUR DYNC2H1 KIF17 MCU STRN RPL23A COPS6 OGFOD1 NAP1L1 CFAP157 MYL12B GPR107 HSPA8 CCNG2 SNX2 TMF1 COL11A1 TSTD1 RAB11A ZBED8 EIF3I TEKT4 CNTRL GCLM CHMP2A MIEN1 PRPF19 DLG2 LRRC47 USP5 NUBP2 GPC4 TXNDC9 NDRG1 KATNIP XPA HACD2 ATP2B3 CC2D1A SYAP1 HNRNPF EIF4G2 THOC2 CALU PKM IGFALS RABGAP1L CCNY RGS5 EEF1G TOMM40 CTSD WDR82 LIN54 CACNA2D3 NDUFAF3 DYNLT2B SDSL CLK4 TPK1 STK38L RPS16 UBE2D2 TPM1 CCT2 CNTNAP2 CAPN5 EHD4 CREBBP RPS19 GNAO1 TMEM143 DAXX SPAST PRKAR1B RNF40 RSPH6A COPS7B EPS15L1 GRIN1 TSPAN17 PDIA4 ITPR1 FAF1 PTBP1 CACTIN MLX EPB41 CSTF3 WDR49 COPS3 GPATCH1 NDUFA12 DOT1L CTR9 GTPBP1 CRHR1 UCHL5 PRDX2 INPP5F MIF CTNNBL1 CWC15 DICER1 KIF2A UBL3 XBP1 CYFIP2 IFT140 ATP10A GLIPR1 BCL7A XRCC5 KDM1B MGST3 MSI1 LSM1 EPB41L2 TBC1D30 FHIP1A SLC30A2 RPLP2 VWA3A RAB3C POLR2A PPP2R1A WDR70 UBR4 SYNGR1 CDV3 SDCBP FBXW11 ENO1 SEC61G NDUFS5 DMD VDAC1 NTMT1 COPB2 SRSF4 CFAP210 RPL27 HYDIN MORN3 CAP1 AMT PPFIA2 TRIP12 CEP83 SF3B1 SBF2 PTK7 AK7 GTF2F2 HIP1 IPO5 UBB COPG2 SUGP1 NOTCH2 MFN1 DYNC1H1 AFDN METTL25 NWD2 CNGA3 RASGRF1 BANF1 U2SURP EEF2K IWS1 CCAR1 FGFR4 RPSA RAD21 ZCWPW1 HSPA9 SMDT1 ZNF207 CALR HMGB2 DYSF NCLN TMEM14C SMARCB1 ATP5F1B BIRC6 RBM39 LRRC59 GLRA3 TBC1D15 TRPT1 EDF1 TSFM ACTN1 RBX1 ATP6V1A SEL1L NDUFB5 AP1M1 SFSWAP CHMP4A PIBF1 APMAP TMEM222 DNAJC8 DUSP14 RBM22 RECQL PFDN2 LTA4H PRPF38A UNC13B MYG1 MRPL17 CCNL1 GTF2A2 ATP6V1G2 RBSN EFTUD2 RBM18 HERC2 LRRFIP2 ACSS2 ACSS3 UBR3 CFDP1 ISCU SEPTIN7 TRIO RBPMS UBA1 LENG8 MRPS16 EIF3E PRKDC DNAH10 NPR1 RAB7A SRPK3 TOMM20 SNRPE SMARCD1 CD63 TXNRD1 HSP90B1 MPP2 GTF2B CLTA ALDH3B1 KIF5B CASK SPINT3 UBXN4 LRRC71 SDHA RPS20 TAOK1 UBR2 RBM25 PSMB7 MICOS10 IKBKE VPS28 SLMAP PRPF6 FTSJ3 MAP3K4 EIF4E1B PRDX3 FRYL DYM AGAP3 RPS15 NME2 CDK5RAP3 BBOF1 SPAG17 MNS1 RPLP1 EXD2 MORC2 SUCLA2 TPR PC KDM2B MEIS2 SMYD1 CPNE5 CNOT4 TEX9 LPCAT1 PCSK1 PITRM1 CLPX ANKRD44 NUDT18 AGO3 DGKB TXLNA PGD MYL1 DNAH5 DRC4 API5 KDM3A TCP1 ST13 KRR1 MT-ND2 PPEF1 ACE VPS37C LIAS TUT7 UBE2B CALM2 CLCA4 SF3B5 CPPED1 NSD1 AGBL2 SNRPF PACRG LTK RAN KDM6A MRPS6 NDUFA9 CCNK SMG6 TMEM107 HNRNPA2B1 TOMM70 CEP43 MYCBP STXBP5 MAPKBP1 RPL29 TENT5C TIA1 POLRMT TUBB4B WNK1 VDAC2 PRPF31 ACTR3 CHD4 GABARAP PITPNA RPIA SF1 VMP1 ACER3 ETFB TTC38 ARCN1 RPS10 HNRNPDL TUFM KIF15 UNC5B METTL6 TBCA TSGA10 PELI2 SLC25A24 ATP9B NR6A1 COASY ACADL UNC80 RARS1 CDK5R1 OPLAH DYNLT1 SLC25A44 TRAF2 POLH CC2D2A ASL TYMP CCDC191 SMC1A FAM120B NEK8 KIAA0513 RPL17 TRHDE CDK2AP2 PDE2A PCK1 NDUFS4 ENY2 TRIM9 KAT5 RPL12 PSD3 IQCH NCOR1 RAB8A OXCT1 TRAP1 CHMP6 DRC2 ASPSCR1 SMIM14 CCT5 SLC46A3 TTLL9 MAPRE1 B3GLCT TLN1 DHX58 SPTLC2 SLC35E1 CRYL1 MRPS35 PGRMC2 MIIP CCDC81 DISP1 NDUFS1 MT-ND5 ABLIM1 TSPOAP1 SPEF2 HNRNPUL1 ATRAID SSNA1 CD151 DCDC2 SDAD1 WDR81 KCNH3 EIF5AL1 CFAP91 SLU7 POLR2B MSH4 RPL3 NPEPPS RUVBL1 STK36 RPL37A SYK SPAG1 GOT1 LDB1 RPL24 KLC2 KMT2C UBL5 CHD6 COA6 HADHA ZC3H12C BRAP NUDT9 ESD VPS35 METAP2 TUSC3 SAXO2 CEP162 CFAP52 YTHDC1 HERPUD1 CHMP5 LIN9 SNX25 CELF5 NRBP2 TEKT2 GPX4 MYO6 ZNRD2 GNAL IFT74 SPTAN1 GFPT2 ATP5PO HMGB1 GRN GRIN3A DST TRPA1 NCAPH CPOX RAD23A TXN2 RALGAPA1 SMC4 MYO1E HECTD1 DDX23 ERCC6 TXNRD2 PDIA3 SPG7 PPP2R2A RPL11 CPSF3 DNAH1 A2ML1 UNG VCP NDUFV1 TPGS1 CFAP184 TMEM184C CFAP251 UQCRQ LONP1 DNAJA4 RYR2 STRIP1 RSRC2 UQCRFS1 CETN1 GAR1 PBX3 RPN2 FLI1 EIF3F ATP8A1 LEMD3 EEF1B2 POGK AGO2 RBBP6 ERLIN2 TEKT1 WAPL SYMPK MACF1 CTNNB1 EDC4 DNAJC3 NRXN1 LRRCC1 TMED2 HSPD1 COL5A2 SRP54 LRP4 PSMD2 UPF3B TOP1 TRPM7 CCDC33 FAF2 OGT DRC7 ATAD3B UTP14A NOP56 HPCAL1 DAD1 NTN1 ENTPD1 MTA3 RPL6 MT-ND4 RPL35A ACADVL DUSP15 SLC6A5 MOV10L1 HYPK PIK3C3 SKP1 DHX9 ERH MAP3K3 TRPM2 PSMD4 NSA2 EXOC1 RASSF1 KHNYN RAB1A SUZ12 VBP1 TRA2B RPGRIP1L GCN1 SELENOF CREB3L1 KYAT3 EML6 KEAP1 IAH1 PRKCA ATIC TARDBP DNAH6 MCM6 LMNA PPP1R12B PGM1 CACNB1 NOMO2 CFAP206 RSPH3 DOCK3 OSBPL2 KAT2B KCNAB2 CPT1B NDUFA13 SETMAR NDUFB8 PHF5A PRKCI PAK3 ZGPAT TEP1 SRPRB PPP2CA GPATCH4 WDFY3 NDUFA10 PMM2 PTPN23 PLK1 KIF1B PRKAR2A GSPT1 LSM14A PCDH9 DAB2IP CDKL1 COL1A2 ZRANB1 TRPC6 EFHC1 U2AF1 TCEA2 CFAP54 LCMT2 NAA20 RMDN1 DNAI2 GATA4 VWA3B YIF1B ARF1 CEP290 SELENOO UBAC1 THOC1 TTC6 PKD2L1 PNKP RECQL5 RIBC2 RPL13 DLD PTPRS NDUFA2 RCN2 DIP2A DNM3 DNAJB1 VPS45 BBS1 CKAP5 RSL24D1 SIN3A LIMS1 TENT4A SART1 SH3GLB1 SELENOW OTUD5 DDX39B TBC1D13 PRELID3B SNTB1 RPL36A RPL9 RPS15A EFCAB5 NPHP1 NEDD8 RPL38 RAF1 TPT1 ACSBG2 C1QTNF3 CXorf58 ARID2 PPP4R3A EIF5B PSMA4 ILKAP RPS12 POR RMND1 CCDC170 SYNE1 EEF1A1 HPGDS ERBB4 SF3B2 ADAM10 RBM10 NFIX COL4A1 SPTBN1 VWA5A GPD1 ATP1A1 PSMD14 TMEM33 EIF1AX CIMIP1 CXXC1 PRMT1 SVIL SENP7 TP63 PGBD3 YWHAZ RPL18A STXBP1 AGO1 EPRS1 ZBED5 CCDC66 ME1 PHTF2 ALDH2 DDOST SRP72 ADD1 MORF4L1 LZIC PAK1 MRPL12 NVL SMARCA4 RRM2 HEATR4 MBLAC1 GSTM4 TRIP11 BBS5 PDCD11 ALKBH3 SPCS3 OSBPL9 CNNM2 RAB2A DNAAF4 CISD2 PSMD13 BUD31 WASL ANAPC4 NUCB1 SLC12A9 ZFR PKN2 CATIP PRSS12 YPEL5 SSRP1 GMPPB NME8 SMAD3 SYT11 TH ONECUT1 PPIC TENT5D NEK1 MARK2 KCNH7 EMC7 PHB1 GNAS MCM5 HSD17B10 MARCHF5 DNALI1 ZNF226 P2RX4 COPS2 CDC42 SLC12A5 ACTG1 AHCYL2 CLINT1 CFL1 CCDC39 AMPD2 RPL8 DNAJC7 LIN37 SHANK2 NSF P4HB PFDN4 FTCD CCDC180 PTPRN2 DAZAP1 MBD3 SRSF10 RNASEH1 PLCE1 VPS29 CBL MRAS STK3 CUL2 SF3A3 CFAP276 NAV2 CERS2 STXBP2 RAB39B RPL7 PDS5B LRIG2 JADE1 CAMK2D DVL2 SAP18 HEATR5B PCK2 USP6NL RBCK1 MAN2A1 ACSL3 UBE2G1 PAFAH1B1 ASS1 CAPSL FLII PGLYRP2 NUB1 CDC37 METTL14 RPS3 CHRNA4 TRMT1L CACNA1H MAEA RPS4Y1 PSMB1 MDH1 TLE3 RNF123 CDIP1 PRPS1 DYNLT4 DDX17 CPE GLUL PLD6 NDUFA6 CHMP3 SRCAP TRPM3 CLTC MSI2 TMEM147 SNAP25 MADD STPG4 DDX21 RPL19 CNOT1 KRTCAP2 DYNC1I1 CSNK2B TRAF5 SORT1 CCDC88A PAM16 ANKZF1 MAPK10 SCO1 TMEM129 SARAF OSBP2 PIWIL1 SKI WDR86 RACK1 H3-3A SPCS2 NNT ENPP4 DNAH7 ARHGAP15 EFCAB6 ATP6V1C1 ZNF346 PTPN4 MAT2A TUBA1C PI16 ASNSD1 CSDE1 DAGLB ZMYM2 EIF3B MCEE CDC50A EMC10 PAPSS2 CDK18 NARS1 TEKT3 PFDN6 PDXK TBC1D31 NUP50 ARPP19 MT-CO2 RAC1 WDR46 PICK1 GNG12 DNAJC25 DNAJA1 RPS28 DRC11 NCBP1 XRN2 PNP PHKB FGFR1OP2 CDC42BPA LUC7L3 EIF3A CSTF2 FARS2 FKBP1B TAGLN3 PSMB4 NKX2-4 SNRNP70 LMF2 PRMT8 UFC1 CCDC77 MIMS1 FHAD1 PLOD1 FERMT2 CFAP69 MYOF MRPS5 RTF1 DUS2 LASP1 NME1 NEK7 EIF3H ELMO2 DPYSL2 UBE2Z SNX32 LETM1 MTSS2 TKT HCN1 LRBA PSENEN LUC7L SMYD5 EIF5 CASD1 STIM1 CHD2 SYT14 RBM4 RAD50 RPS17 RPL22 KIF3A TOP2A PRDX5 SF3A1 RAD54L2 RIPOR2 RIGI RXRA ELOVL3 CSK SRP68 DCP1A SAR1A ECE2 BRF1 MYO7A DHX8 TEX2 KIF1A MROH1 GNAQ KARS1 TAF1 TPM3 DOCK9 RPS9 TOB2 ZDHHC3 SEPTIN11 DNAJA3 FYN KCNMA1 GFM1 MAP3K11 ALG1 SCLT1 CFAP45 INSR MAPK3 SVOP RSPH9 CEP104 ATP5MC2 TMEM258 GRAMD1A ANK2 EIF4G1 ACTR2 CEP135 DRC1 KHDRBS2 RIMS2 ATP5MG SEC13 HMG20A VPS13C SLC30A6 PPM1A CLUH SEC24C PRXL2B CA13 SYT1 SMC3 UQCC1 CCT4 PCDH11X PIGP FMNL2 DDRGK1 KIF19 RPS6KB2 MAP4K3 EIF2S2 RAB28 APBA1 SYNGR2 NDUFA8 LSG1 GTPBP4 PKD2 DNAI1 RUNDC1 ZNF333 CLIP1 KDM1A DNAJB8 RSBN1L MAGOHB HNRNPL DTNA TTLL7 MAP2K6 DHRS12 UPF1 CEP112 DESI2 SNW1 FAU TXN BRD7 CCDC146 SRGAP3 TSPAN9 RPLP0 RNF185 SELENOT DGKQ WSB1 VPS4A MAP4K5 CNBP YIPF3 FABP3 DBI MPDZ SCAMP1 HTR1A MIB1 RCC1 SYP SNRPB SDHC U2AF2 DCC UBE2L3 RPS6KB1 ACAD9 YBX3 DIP2C PPFIA1 CS IFT57 LRWD1 USP2 NOSTRIN OLA1 POLR2K TECR USP14 UBE2I RPL31 SND1 HCCS YTHDF2 FAM32A CASZ1 MYCBP2 SPCS1 KIF3B CNOT7 PLEKHB2 ABCE1 EXOSC7 RASSF8 FSCN1 TM9SF3 TRAF6 DDX4 PDIA5 PIGT KDELR2 GNG7 AGAP1 RPL7A MYL9 CAMSAP2 IQUB AFG1L MANF CLYBL SF3A2 CANX AP3D1 EIF2S3 TUBA1A REEP6 IVNS1ABP AFG3L2 SCGN MTOR PABPC4 NISCH ZRSR2 CHAT COTL1 AK5 SIDT1 ARF5 GRIK2 LARP6 ABCC2 STOM ABCA1 KPNA4 PDHB CELSR1 SLC30A9 RAPGEF4 SNX27 DOC2B APAF1 SLC25A30 CBR1 MRPS9 MRPL46 BMS1 MACO1 GRK6 CCDC63 PRKCSH DPP6 ARIH2 AGRN LARP1B PSMC4 DDX3X BCAT1 TM9SF4 SUPT16H RUNX1 GLUD1 WDR83OS ADSL FKBP2 RPS3A MMUT MED23 DTYMK DDX5 NCAPD2 DYNC2I1 CYB5A AQR RTN1 DOHH RPL18 CFAP298 SCN2A TOGARAM1 RPL28 EIF3K PSMD3 DPYSL3 NFAT5 TSPAN11 PPIB CLSTN2 FSIP1 CYB561 TTN SLC2A3 HMCN1 ATP10B SNRPC SLC39A7 LARS1 NOP10 PCSK2 LARP1 EXOC3 GCC1 NFX1 CEP89 TRAPPC11 PAN3 UBQLN1 IDH2 KHSRP ASH1L MARK3 GATM PSMA1 GTF3C5 MYEF2 ARHGAP8 RPS11 PHACTR4 PPIG EWSR1 PPP3R1 RBM8A BEST2 RPL27A ANO7 NUDCD3 EEFSEC CBX1 CCDC40 DNAH9 ATP6V1E1 PARVB AQP4 MORN1 RPL39 TIGD6 PPME1 RPL13A HDLBP TIGD7 PSMD1 CFAP43 SCAPER LIN7B NIPBL ARL16 GPC6 MPPED1 C2CD3 GGT1 DNAH3 NCAM1 FBN2 CUL3 USP7 UBR5 CASP7 CADPS FRG1 AHCY MVP ADH5 COL1A1 CYCS BKGD STUM MRC1 FTH1 GLIPR1L1 CFAP57 PARP1 FBL DYNLL1 SMARCC2 TRIM33 PCDH11Y MEIG1 DNLZ PRPF8 DPYSL5 MDH2 ADA TRA2A CAV3 SRPRA ATG3 BAZ1B MSN MDN1 GABRB3 GPATCH3 OGDHL PCCB COQ5 TMBIM1 CDK11B HSPG2 WDR47 PSMC5 RBBP7 DBNL TDRKH CCDC57 HSBP1 DNM1 CCDC93 AK9 BTF3 DDX42 FLOT2 PSMD12 RSPH1 YWHAE LZTFL1 COPA ARPC5L SHANK3 ERP29 PNPLA7 GYG1 CNIH1 ODAD4 CCT6A TTLL8 DHX38 ZFAND5 ODAD3 LBR RYK CAPN9 STOML3 RFC5 BTRC DNAJC1 COPB1 RHOA PHF10 ASF1B GPI AP2M1 FKBP4 H4C1 TCHP FAM135A TPI1 SMAD4 TNIK NUCLEOLIN SUPT6H DNAJC11 GNB4 AP2A2 ATP6V0B SNRPD2 STT3A ATP6V0C NF1 UNC50 CUL1 CCNT2 TDRD9 GOT2 CACNA2D2 MTRFR L2HGDH RRS1 SPON1 OGFR PNN SDHD RNF217 TIGD1 ATAD1 MLH1 TM2D1 UCHL3 SEL1L3 KIAA0319 HEXB DSCAM PCDH1 AK2 SERP2 ATP5F1A NAPEPLD HUWE1 MAP3K5 NUP205 ANKRD17 SPEN FKBP15 CFAP53 CFAP44 TPRG1 FZD4 RPS13 SCAP SRSF6 PKD1L2 FCHSD2 ABHD18 SPTLC1 NEO1 DDX6 PDCD4 ABCB4 GPCPD1 COX4I2 RPL32 HELZ2 BAP1 EFHC2 STX16 TMED10 DDX46 SNRNP200 INTS6L MYH11 DDX1 SF3B6 PARP2 PCCA MFN2 MAPK11 ZNF878 SGSM1 ERC1 YME1L1 CDK12 XRN1 PGK1 FAT1 RUSF1 DNAAF3 CAV1 FNDC3A XIRP2 RPL30 POLG PYGM RBBP5 PRXL2C INPP5A EMC3 ACSL4 RSPH14 SLC4A10 ITGA5 DPH7 CLK2 ILK RUVBL2 CFAP65 SOX2 NALCN OMA1 GLRA2 KIF27 CFAP70 ADAM23 ITGB1 SMARCA1 SARNP SEC11C EIF4A3 GK RPS14 STAM2 ACAA2 RPS5 SMARCA5 SSR3 EML1 NEMF FAM227B QDPR SLC40A1 NAA40 TACO1 SGTB KIF26A CHL1 IFT81 DPP3 ZNFX1 HELZ NOS1AP RPS7 EIF3C RAC2 CYB5R3 SEC61B PRP4K MFAP1 PRPF38B CAPRIN1 CD9 ZMYND11 UBE2G2 ABCG2 EIF4H COG5 GRIK3 TMED7 TMEM167A NDUFB9 KLKB1 PLAC8L1 GRPEL1 PURA ODC1 GLG1 CAPZA2 SART3 PCDHB10 GNA13 DNAH17 ETF1 ITSN1 UFL1 CELF2 DNA2 RCN1 CRKL GAPDH AP1S2 HSP90AA1 RANBP10 OTOF DNAJC2 CNTN2 DUSP10 CFAP107 EIF5A TXNDC11 TMPRSS2 DZANK1 HNRNPD SUPT5H CNOT6 H2AC20 SLC9B2 CYTH1 RPL36 LTN1 QPRT CHERP SRRT EPN2 PRKACA HSF1 KIFBP MYO15A ZC2HC1A CCDC124 WWOX EPC1 CACYBP SLC15A2 VAPA CTTN LAMA1 EXO1 ARHGAP21 MYL6B KMT5A CFAP100 GRIA1 MRPS25 CHORDC1 C1orf50 ENPP6 RPS21 GART SETD2 DMXL1 SYN2 SCYL2 AMD1 TRAF4 EGFLAM CLSTN1 UBA52 PI4KA SDF2 EGR1 PGM2 OXA1L CLASRP EMC1 BBS2 RRM1 DRC10 DLAT PHF7 RERE ARFGEF2 GPT2 UBE2N RALA FLOT1 PA2G4 SSR1 GDI1 NUP210 BTBD10 RIC1 PFDN5 EFR3B SEC31A BRD3 ACTB RPS2 KDM5D DENND5B ACTR10 NCSTN FMR1 SEPHS1 MAN2C1 COX5A TENM2 SRSF1 PTRH2 CBX3 EPB41L3 PELO PLEKHM3 SLC25A12 SLC60A1 FXR2 BAK1 COPZ1 CSNK2A1 ARFGAP2 CHD9 CHAC1 LRRC45 LEO1 MAP3K2 MT-CO1 DAPK1 AKAP17A TAOK2 DYNLRB2 ZRANB2 CAPZB TPD52L2 TMPRSS9 CSNK1A1 COQ2 BBS7 MED19 XRRA1 IMPDH1 AK1 TMED4 AP3B2 MTHFD1 NACA SOD2 NIPSNAP1 IPO7 CIMAP1A SOAT1 BCL2L1 CYLD DCTN1 RPL5 STK10 SDHB SELENOM TRAF3 SECISBP2L SSR2 CLIC4 RAP1B PARP3 ZMPSTE24 CCNQ SNRPD3 CAPN3 NCOA5 TRAM1 FABP7 REV1 FKBP8 GANAB EIF1B PBRM1 CEP95 UQCRC1 RPS25 IFT172

Column: elife-107718-supp1.xlsx-Cl_1_0-symbol
Genes (1768): FKBP8 DNM3 SF3B3 VPS4A CPEB3 KIF26A CUX1 TXLNA RPS2 U2SURP MSH4 XRN2 CCDC170 MAP3K4 CAPN3 FXR2 DDX4 RPS8 MT-ND5 SCAPER TXNDC11 SPEF2 PPP2CA LIN37 CALM2 RECQL5 HUWE1 GPR107 EML1 EEF1G ZFAND5 KIF27 CELF2 LRP4 SLC30A2 MAN2A1 LAMA1 SNX25 DYSF CEP162 AKAP17A CTNNBL1 SNRK ATP10A DYRK1B BRD3 IKBKE CCT5 SIK2 ARF1 SOCS7 LMF2 SARNP RNF150 POLA1 CHAT BTRC HSP90AA1 CHMP2A LEO1 CYC1 YTHDC1 PRKCI KDELR2 GK SYN2 GPN1 ISCU DAZAP1 GCC1 TUFM PSMD3 RBCK1 LRRCC1 KLKB1 RPL36 USP2 MYL12B WDR81 TEP1 MAT2A SRCAP TRPM3 TOP2A LRRFIP2 TOB2 OXR1 RPS14 VWA3B PAK1 KDM5D VCP RASSF1 AFDN GPC6 PFDN6 VWA5A TBCA DHX9 FBXW11 XBP1 RPS12 MFSD6 PCCB CFAP57 SDSL NSF RPL37A NAA20 STT3A CCDC63 GLRA2 CFAP53 SLC35E1 BPTF MRPL46 SOAT1 RNF185 ARHGDIA FHIP1A RSPH3 DYNLT4 PRDX2 UBE2V1 BCL2L1 ENPP4 FGFR4 NCLN NDUFV1 EFHC1 RPL31 SLC25A12 SGSM1 MTA3 RBM4 MT-CO1 NDUFA12 EIF5A SUGP1 OXA1L UNC5B SUPT16H RBM10 PRDX5 RPL6 ERLEC1 GRIK3 UBE2G2 TIGD6 RPS15 VAPA NIPSNAP1 DNM1 SPAST CEP43 NUDT18 C11orf65 DNAJC11 RPS28 DAB2IP CACTIN CDK12 HSBP1 FBXL16 MIF YWHAZ TSFM MIEN1 FNDC3A MPDZ STK38L CRKL KEAP1 ENO1 UNC50 ASF1B EPB41 KIAA0513 STXBP1 H4C1 SAR1A GYG2 SEPTIN11 RAN COPB1 CCDC81 CREBBP CLASP1 RERE NDUFS5 KIF17 ATAD3B TLE3 HSF1 TENT5C CHORDC1 NDUFB9 WDR46 MACO1 NIPBL TMEM184C SDCBP MTRFR ATG3 ZMPSTE24 MRPS9 PRELID3B DRC11 CHMP5 ARCN1 SF3B2 TXNRD2 ETFB FKBP4 CCNT2 SMARCC2 EEF1A1 TRAP1 CNOT6 SMAD3 RPL21 RBM8A NALCN LSM14A PSMD14 JADE1 KMT2C HELZ RUVBL2 UCHL5 EXD2 DNAJC7 ANAPC4 FKBP2 SDHB RASGRF1 PELI2 PC PKM KRR1 ATP6V1B2 AQP4 RPL7 APP EXOC1 RALA CAP1 PA2G4 PTPN23 RPL29 H2AC20 NAV2 ITGB1 RSPH9 SNW1 RAB39B RPS11 TLN1 IDH2 CMPK1 LARP1 CACNB1 SGTB COTL1 CLSTN1 EPN2 DNAJC25 MIMS1 RUSF1 FARP2 NEK7 PSMA4 SEC24C ZRSR2 SLC39A7 UBE2Z UBR4 CPNE9 NEK1 UQCRFS1 AP1M1 LASP1 COL11A1 HECTD1 EIF3I GLG1 SIDT1 HELZ2 RILPL1 USP32 TRPM6 RAF1 DOC2B CDV3 PIK3C3 ODC1 CYB5A KHSRP DTNA HYPK EIF2S3 STXBP5 RSPH6A TIGD1 MAP4K5 RPS5 INSR ASNSD1 TMEM50B SMYD1 ARL8B GOT1 BCHE DBNL AAMDC OSBPL2 MYOF COPS6 TTN XIRP2 IFT74 YPEL5 PTP4A3 FAM227B NEO1 TRAF4 ACTR1A TCHP PPFIBP1 GRIK2 SDHA AGAP3 TM9SF4 PPFIA2 SLC20A1 CBL FYN ATP1A1 GRK6 STOML3 YWHAE TPD52L2 RPLP0 ARFGAP2 NACA CSNK2B PCK2 PKN2 DRC7 MYL9 NVL PLK1 SLC18A3 RRS1 TNFAIP8 SRSF10 NCSTN MSI2 PSMC5 GRAMD1A ATP10B SETMAR NUCLEOLIN RIIAD1 TPM3 IPO5 IMPDH1 RSRC2 IWS1 SNX32 ERP29 COX5A INHBE ULK2 HFM1 CFAP69 COG5 ANK2 PDZRN4 UBE2L3 NAPEPLD EIF3A FHL3 RPS16 MYL1 SEC14L2 SELENOF CYLD PRKAG1 NARS1 MBLAC1 RBSN NME1 SEC11C MADD TEKT1 AK7 USP6NL ATP6V0D1 GCC2 PFDN4 PSMD4 LIG4 TSGA10 PCCA EIF4H ERBB4 BCAT1 HSPA8 AK1 BUD31 GNAS LIMS1 DLG2 EPB41L3 ATP5MC2 ACTN1 CFAP91 DBI EMC7 RPL18 GNA13 ERC1 DOHH PSMC4 MYO6 STXBP2 RPL18A CBR1 CAPRIN1 SCYL2 CFAP251 SYNGR2 RPS13 MAN2C1 LIFR NCOR1 UBXN4 ARFGEF2 TRMT1L HSPA4L SELENOT SYT9 SSTR1 CAPSL CHMP3 CC2D2A DDX1 LUC7L HEXB NDUFAF3 EIF3K SMG6 CFAP107 PTBP1 NEMF COX4I2 CHRNA3 CANX SEPTIN7 PRSS12 CHD2 NPFFR2 BANF1 SPAG17 LENG8 TAF1 SERP2 STRIP1 CORO1C APBA1 KDM1B RSPH1 KCND1 MCM5 CCDC93 RPS17 MARK3 P2RX4 TSPAN11 CEP290 VPS45 NNT DHX8 SLC40A1 OGT DLAT RAC1 RBBP5 TPT1 UBE2B GPC4 CACYBP CLPX RAB3C CWC15 DNLZ MSI1 DYNC2H1 CSK POLH VMP1 SHANK3 GTF2B SKP1 RAD54L2 MYEF2 CFAP298 TRIM9 MAP3K12 DCC ACTN2 GANAB NSA2 RPL27 COPZ1 CNOT4 RPL13 POLR2B BTAF1 CHRNA4 PRPF38B SUZ12 TTBK1 DAPK1 NDUFB5 QPRT SMC4 RSPH4A RAB8A SORT1 H3-3A FGFR1OP2 GNG12 CCDC33 ST13 PRKAR2A ABCC1 PRMT1 RPL5 TENT5D ILKAP EGFLAM PNKP EXO1 CEP83 ALDH3B1 MPP2 SEC13 RBM22 WDR83OS CC2D1A UTP14A LUC7L3 ADA PDCD11 MORF4L1 PGLYRP2 DYNLT1 TDRKH CPLX1 ATP5F1A SMARCA1 CDK18 AP2A2 NDRG1 HNRNPUL1 EFCAB5 DYNLL1 NOTCH2 UBR3 NTMT1 METTL3 TEKT4 GNG7 EMC1 RABGAP1L TXNDC9 MRC1 CNOT1 NRXN1 RPL17 PCIF1 XRCC5 CCNG2 GNAO1 RBBP7 PPP1CA ATP5F1B STK3 METTL25 GRIN3A TPRG1 BMS1 PDIA3 ZRANB2 CAMSAP1 PLEKHM3 CYCS FAU L2HGDH CPE TEKT2 CFAP54 GLIPR1L1 CTNNB1 CPNE5 GTPBP1 TMF1 KIF16B TSPAN17 SMC1A SMYD5 LZTFL1 BRF1 ACTR2 KHNYN SLC30A9 MIB1 KDM2B PTK7 DUS2 ATIC TXNDC17 BCL7A EPB41L2 GRN KCNN3 ATRAID NUP205 ERH GABARAP RPL36A SET SYT1 SF3A1 DMXL1 ACLY ARHGAP21 CTPS1 ILK RPL9 CCT4 MOV10L1 SLC25A44 LEMD3 PHF10 SEPHS1 DPYSL5 RAB7A SEL1L3 PPP2R1A ZMYM2 SCGN CCDC124 TSTD1 UFC1 LTK SF1 CFAP52 KMT5B CLUH MLX SNRPC KDM6A SF3B5 TRPM2 WASL VPS35 UCHL3 TRPA1 MRAS MEIS2 CCNQ NAA15 AHCY SEC61G MDH1 RSBN1L H2AC1 CDKL1 RNF11 ALDH6A1 SYT15 YIF1B QPCT DNAJC3 SPCS1 NUDC PHF7 NOMO2 TRA2A TPM1 GATM PI16 STX16 SRP72 SPTBN1 GPI DDX46 TNIK ZFR HSPA9 DNAH9 CSNK2A1 CISD2 ZNF346 PPP1R12B HPCAL1 OLA1 CNBP NME2 PITPNB NPR2 CLIP1 NCAPD2 RACK1 CFL1 SMARCA4 DNAJA3 DNAH5 ZDHHC2 C1QTNF3 TIPE1 HK2 RUNDC1 EIF4A3 RRM1 DPYSL2 GRHPR CERS2 PCDH9 CACNA2D3 WAPL CLCA4 POLR2K UQCC1 ADAM10 SSR1 STOM LRWD1 CAPN9 NPTN EIF5AL1 ARF5 UBB COG1 CERT1 SH3GLB1 BEST2 CD63 PSMD13 SPG7 GAPDH BAK1 MARCHF5 NDUFS4 ABCA1 CD82 AK2 SPCS2 MAP3K2 FTCD ASH1L DDX39B SCYL1 STK10 PDE4D TECR DHX38 GRIA1 SLC2A3 KCNK3 HCN1 CREB3L1 MAX TBC1D13 PTPRN2 FZD4 PLCE1 CDIP1 MAP2K4 OSBPL9 MRPS16 ZRANB1 ARRB2 GLUL HSP90B1 ACADL PKD1L2 MYO1E RPL24 RIMS2 RPS6KB1 PKD2 NPHP1 TM2D2 NDUFA13 UPF3B MFN1 STK36 NCOA5 MT-CO2 INO80 MYG1 ONECUT1 CXorf58 DYNC1H1 GCLM AP3B2 RYR2 CTTN LMNA RAB2A AGO1 ATP6V1E1 ZCWPW1 PYGM MICOS10 SOX2 CFAP70 MRPS5 ACSL3 RIPOR2 ACTG1 CSDE1 MYL6B MT-ND2 MRPL12 PSMD1 NPEPPS DNAJA1 TAOK2 SLC6A5 DUSP10 RHOA TXN CFAP210 PGD SND1 PRKCSH SYP CFDP1 RPS15A SAXO2 PLAC8 CROCC AARS1 ELAVL4 PSENEN ARPC5L SPON1 NDUFA8 P4HB MROH1 STK4 COPS3 DRC4 RBBP6 DICER1 EPC1 EDC4 EIF3E TMBIM1 ZMYND11 CNTN2 LHX2 REV1 COPS7B COASY KRTCAP2 TMED7 GLUD1 SEL1L STUM ANK3 CDK11B BIRC6 ZC3H12C PBX3 ACTR3 NOP56 DYRK1A DNALI1 SMARCAD1 PGK1 UBA1 CLASRP TSPOAP1 PCDH11X ATP6V0C FLOT1 EGR1 SNRNP200 ALG1 INPP1 PHTF2 ESD GNAL DGKQ EIF1AX KCNQ5 DDX21 SELENOW NFIX VDAC2 RPLP1 LIN9 ACSS2 LRRC59 RPL30 VAMP1 E2F4 TPGS1 CELF4 EIF3F YTHDF2 SRSF6 CALU CDC37 HMCN1 CPNE8 CLK2 SNRPD3 CS MYH11 HADHA STIP1 TTC38 SMARCD1 MORN3 SART3 RPN1 VPS29 DPYSL3 HIP1 MANF HMGB1 GRK3 TMEM14C APEH CASK PCK1 TMEM129 NTN1 ADSL TMED4 RPLP2 GDI1 RIGI VPS37C MSN RBM39 RAB11FIP3 QDPR FTH1 DOT1L HTR1A TOGARAM1 LBR U2AF1 OMA1 RBM25 VPS28 JPH3 GSTM4 PAK3 ADAM23 ACSL4 CBLL1 TSPAN9 ACAT1 NF1 TOMM20 KCNMA1 ROR1 KCTD16 SEC31A CCNL1 RPL28 PRPF38A DYNLRB2 COL5A2 DAXX ANKRD17 PNN MRC2 IFT172 KCNH3 OGDHL FRMD5 KDM3A TRA2B PPP3R1 KCNH7 HDAC2 PTRH2 CATIP SYK ALDH2 RPL19 PAN3 EIF4G1 KAT5 VWA3A DDX5 SLC46A3 UBE2N EIF3M EIF4G3 TRIO CLTA FAF1 GLIPR2 RAC2 AQR CYB561 PPP2R2A HNRNPD DDX3X AGAP1 DYNLT2B RBPMS LIN54 RPS4Y1 ADD1 NEDD8 ABHD18 THOC1 CAV1 PIM1 NCAM1 ABCB4 UBR5 MNS1 DNAH7 CBX3 CBX1 HYDIN MT-ND4 PABPC4 XPA ABCE1 USP14 MRPS35 SMDT1 TUBA1A ENY2 ACSS3 LTN1 EMC10 SLC38A11 RNF123 CHRNA9 PHB1 EMC3 SLMAP DDOST SNRPF CLIC4 HNRNPF CAMK2D CA13 CEP131 FRYL SDHC CASZ1 CELF5 CALR PPIG SNX2 TP63 TUSC3 INPP5A SSRP1 CRYL1 TMEM222 CD9 WDR49 CFAP43 PHKB API5 RPL35A PLCXD3 DIP2A PIGT ABCC2 ASPSCR1 KIF15 BBOF1 MAEA HSPE1 RPS9 ERCC4 MDN1 ECE2 SLC25A30 GOT2 DNAI1 RPS25 POLR2A OTOF SNRNP70 HPGDS TIA1 XRN1 APAF1 ARHGAP15 ATP5PO SLC4A10 DHX58 EFR3B GNAQ WSB1 PARP3 RMDN1 KDM1A ELOB PRKDC RNF40 DDX17 NSD1 LCMT2 CAPZA2 EIF5 SLC12A5 FMNL2 FAM120B MAP3K3 IPO7 TRAPPC11 PRPF6 ENPP6 SLC2A1 COL24A1 DNAJA4 PSMD12 PPM1A AMPD2 FAM135A FSCN1 EIF4G2 TBCB GTF2A2 TMPRSS2 RPS3 NUBP2 AP3D1 FZD5 SUPT5H TM2D1 CHD9 WDR70 DDX6 CLINT1 PKD2L1 BSDC1 TBC1D14 RCN1 FKBP15 GRIN1 CLSTN2 ACADVL EEF1B2 PTF1A PNPLA7 ZNRD2 HDLBP MYCBP2 LSM1 CNOT7 HSPD1 CACNA1H RPL12 RPL39 UBE2M CBFB PRP4K MAPKBP1 DNAAF3 TCEA2 NAA40 MRPS25 UBR2 EPRS1 SLC60A1 RPS19 PACRG SNAP25 TRPC6 OSBP2 EPS15L1 SMAD4 RNASEH1 GPD1 ZNF333 PPIB SMIM14 CCDC39 HERC2 GPATCH1 EIF5B UQCRC1 SRP68 KHDRBS2 GAR1 APMAP CCDC191 RPS6KB2 MFN2 RGS5 USP7 DTYMK RPL26 TMEM33 MGST3 SUGT1 MARK2 RPL3 TAOK1 ACTB CFAP100 GLRA3 RPS20 EIF3H GLIPR1 PICK1 SCAP RPN2 ZC2HC1A PLEKHB2 DNAJC8 PRPF8 RGS7 PRKCE TEKT3 CADPS CIMIP1 C1orf50 ADAR MAP3K5 UBL5 RMND1 INPP5B MVP ITGA5 NOP10 DOCK3 CIMAP1A ZDHHC3 CFAP45 CYFIP2 UBE2I RPL32 RPL23 SPAG1 CNTRL HMGB2 FCHSD2 PCSK1 FABP7 RBX1 PRDX3 BBS7 DVL2 CEP89 NUDT9 OXCT1 SUPT6H PAM DRC2 SPINT3 RALGAPA1 CNNM2 CHD4 DYNC1I1 GGT1 SYMPK SLU7 CLIC1 PAFAH1B1 NEK8 AP1S2 MFAP1 YBX2 UBE2D2 PRMT8 YIPF3 OPLAH ANKRD50 EXOSC7 GLDC ARPP19 NPR1 GTF3C5 VPS18 RPS7 DOCK9 RYK JAG1 CHERP SCO1 CDK5R1 LARS1 SRSF1 SPEN CHD6 FTSJ3 MACF1 BBS2 TMED10 TOMM70 SRRT RIC1 ATP6V1C1 DOCK1 ATP2B3 RPL8 CDC42BPA COA6 BRAP LPCAT1 PAPSS2 NFX1 PDIA5 OGFR ASL PTPN4 DNAH6 PIGP CKAP5 BTF3 ITSN1 CHAF1B RPL38 TRAF5 HERPUD1 POR CCT7 GPATCH4 SMARCA5 UBE2G1 ZNF207 ATP5MG TAGLN3 INPP5F ANPEP BAZ1B RPS3A COQ2 CCDC57 PORCN SARAF POGK ANO8 SYDE2 KIF3A DIRAS2 DNA2 MYO15A MAT1A SMC3 SRGAP3 UQCRQ ERI1 DRC1 DNAJC1 CFAP157 TBC1D30 PI4KA SLC39A10 ODAD4 MTSS2 CNP KPNA4 PPEF1 SUCLA2 CNGA3 CDC50A PURA USP5 TRPT1 FAF2 ZBED5 NOSTRIN DCTN1 WNK1 TMEM258 THOC2 PARP2 MCM6 WDFY3 CFAP58 LONP1 MGAT5 CASD1 IQUB AFG3L2 CLPTM1 NDUFS1 FKBP1B HNRNPA2B1 LRBA TXNRD1 CFAP44 RUVBL1 PLAC8L1 LTA4H WDR47 ERLIN2 EIF3B TBC1D25 NISCH RAD50 PRKCA CDC42 SSR2 DGKB SYT14 NFAT5 RPL23A LETM1 KCNAB2 UNC80 SFSWAP SRPRB SRSF4 KIF19 SLC12A9 DENND5B PCSK2 XIAP ATP6V0B POLG PBRM1 FAN1 NDUFB8 PSMB7 HSD17B10 HEATR5B KIF5B BAP1 RPL11 PCDHB10 SEPTIN4 YBX3 NUDCD3 SNRPB ZNFX1 RAB11A CHAC1 DRC10 VBP1 GART CFAP206 SPTLC1 MAPK11 IGFALS STRN LRIG2 COL4A1 SNRPD2 SPR DYM GPCPD1 DPP6 TH EIF3C ATP8A1 SSR3 PSMB1 TUBA1C TKT HTATIP2 RPL13A PDP2 INTS6L LRRC47 NUCB1 FBN2 UNG RCN2 UBL3 A2ML1 DESI2 NUB1 MPPED1 CACNA2D2 TSPAN6 RECQL CCNY COPS2 MAPK10 RBM18 HTT PIWIL1 ARL16 TEX9 GRPEL1 CSNK1A1 CPSF3 TCP1 AK5 MYCBP IFT140 DCP1A HM13 TRIP12 HMG20A RPL27A RAD23A DNAH10 CLTC SPCS3 DIP2C TTLL9 SPTAN1 TRAM1 RAB28 POLRMT FAT1 MYO7A ETF1 TUBB4B KARS1 MTHFD1 PRKACA CCDC88A MORC2 ODAD3 NME8 MDH2 CCAR1 OTUD5 AGO3 BKGD EIF4E1B PARVB EIF3D MAP3K11 STIM1 CHMP4A ZNF226 KLC2 EDF1 FEZ1 KMT5A SDAD1 MAP3K7 AGO2 EXOC3 MNAT1 HDAC8 NUDCD1 DISP1 MAPK13 DSCAM CAV3 SYAP1 RSPH14 AP2M1 SDHD TRAF3 RASSF8 SYT11 EEF2K HNRNPDL PGRMC2 RTF1 MAPRE1 RARS1 RAPGEF4 TOMM40 ME1 PCDH11Y SF3A3 SART1 NAP1L1 ARID2 MBD3 GNB4 FERMT2 TENT4A PPP4R3A CELSR1 AK9 BTBD10 CTR9 RAB1A CPPED1 SKI RPL7A FLOT2 CD151 CEP112 METTL14 DCDC2 PSMB4 PDCD4 ALKBH3 RPSA PSD3 BRD7 ACAD9 CTSD KCNC2 ACAA2 ACE GTPBP4 NKX2-4 PRKAR1B PRPF19 TIMCC GCN1 RNF31 DLD CEP135 AGBL2 ELAPOR2 PIP4K2B UBAC1 ITGA8 TMPRSS9 UBA52 CPOX YME1L1 ZDHHC7 PRKG1 SLC15A2 RPS23 CASP7 WDR86 GFPT2 B3GLCT PDE2A VDAC1 ISCA1 ARIH2 DNAH3 KIF3B ATP9B LARP1B KIF1A RANBP10 DPP3 MAGOHB SRPRA RPS21 HSPG2 IVNS1ABP VPS13C DNAJC2 SCLT1 TEX2 GFM1 SOD2 SAP18 PGM1 LDB1 UNC13B CLK4 METAP2 NDUFA9 HSPA5 PLCB4 EIF1B GAS2L1 PITPNA RIBC2 SNX27 DNAAF4 AHCYL2 FABP3 CCDC40 WWOX DDX23 PCDH1 ZGPAT SF3A2 RCC1 TRIP11 VPS51 SRGAP1 SAMHD1 LYPLA1 DMD PRXL2B HNRNPL ATP6V1G2 ACTR10 ELMO2 SRPK3 CCDC146 DST LZIC TCAF2 EXT1 ARVCF RPL22 NCAPH TRHDE RPGRIP1L NOG GPX4 LIN7B SETD2 PFDN2 TOP1 ADARB2 TPI1 RAP1B SF3B6 FAM32A COPA PHACTR4 CCNK ARHGAP8 KIF1B PCDHGA7 COL11A2 CAMSAP2 PELO DAGLB SIN3A SEC61B ZNF878 PRKAA2 EWSR1 ABCG2 TPR TBC1D31 SLC9B2 RPS10 ABLIM1 GHITM DNAH1 U2AF2 AGRN TARDBP CCT6A PDS5B ZBED8 AFG1L ANKRD44 DAD1 CCT2 SBF2 SMARCB1 CDC5L COQ5 CETN1 LOXHD1 TENM2 ELOVL3 COPB2 SLC5A7 ADH5 POMGNT1 TRAF6 LRRC45 PGBD3 SF3B1 RTN1 SNTB1 NUP50 FARS2 NUP210 SCAMP1
